Paper: PMC4515125 (part 2 of 5)
Source: Rummagene, which extracts columns of genes from supplementary tables. Genes are given as human symbols even where the study used another organism, and not in the table's order.

Column: embr0016-0863-sd12.xlsx-ST11B-Unnamed_10
Caption: and are therefore referred to as clustered epidermal-specific enhancers (cl-epidermal enhancers) hereafter (Supplementary Table **S11A**)
Genes (1118): LTBP2, POU5F1B, BORCS5, PTPN14, SH3RF1, F3, MARCKS, DSP, UBE2D3, ACTN4, ACVR1, IGSF9, SLC35F6, IMPA2, ADAT2, ADGRG1, METTL8, ECI2, CIROZ, CAMK2D, SMG5, BCL11B, ZNF385A, BAIAP2, BNC1, PCDHGB3, TEAD1, STAT4, KCTD1, ARHGEF12, SIN3B, ADAM9, KLRK1, MAML2, LAMC1, SEC14L2, DAPL1, NRBF2, SLC45A1, CHSY1, DKK3, CMTM7, NFIB, CAPN2, REEP3, NBPF8, RAB9A, UTP25, WNK1, VSNL1, CDCA4, TNFAIP8, FOXN3, KLHL31, PPTC7, BCL6, PUS10, PNPLA3, ZNF710, LGALS3, CLEC16A, HSPB1, CROCC, TSPAN14, DIP2B, LAX1, SACK1F, MBNL2, FBXW2, CXCL2, PCDHGB2, ZBTB7B, ALOX12B, NDRG1, HEATR5A, KDM2B, TANC1, FAM76B, PLP2, BAD, MET, PSKH2, KLF5, NHSL3, ITGB8, LY86, DNAJC5, PTPRZ1, ASB7, SLC10A6, DNAJB12, SERTAD2, KLF6, AMN1, ENKUR, FGGY, SUN1, HMGA2, CA12, CDK17, RAB3IP, PDE4DIP, RANGAP1, POMT2, PNRC1, OSBP2, HPS4, GARRE1, DDIT4, OSBPL3, RREB1, VDAC2, PCDHGB1, EDEM1, SPINT2, BCL2L1, RAP2B, AIG1, PLS3, CISH, MRPL14, ATG5, SERP2, EFNA3, MUL1, CUBN, LDLR, EFNB2, ADGRL2, CLXN, NUP58, PLXNB2, TMEM86A, ARHGAP23, PLK2, PCDHGC5, DAAM1, KIRREL1, CMIP, SH3GL3, STARD13, BCL2L10, MTHFD1L, MTMR3, POP1, PCDHGC4, KRT77, GZF1, LAD1, RNH1, MICAL2, PDLIM5, SH3PXD2B, TNFSF10, PMAIP1, GATA3, POU2F3, GMPR2, TRIM33, PSG2, CREBL2, RHOJ, SPINK4, GRHL3, CALML3, NDST1, DIAPH1, AK2, MYO1D, DEGS1, STAM, RGS12, SSH1, COL17A1, PCDHGA1, ATF7IP, SOWAHC, NPC1, RIN2, ACTBL2, KRT39, NOL10, DUSP7, PCDHGA9, GRHL2, MYOF, PLCD3, ALOXE3, AFAP1L1, KCTD15, IP6K2, BRD4, IFFO2, STK40, TMCC1, MGLL, TENM2, SEMA4F, ATL2, DST, PEX10, LIMA1, JUNB, CLPTM1L, HADHB, ETV3, MAPK6, LUZP1, LRRC1, NRP2, PCDHGB7, SSTR3, RPS21, TRIB1, EEIG1, DDR1, IER3, SPRR4, BAG1, SERPINB7, ZNF282, NIT1, SPECC1, CRCT1, ZBTB16, TUFT1, CDCP1, PCDHGA4, RUNX1, TBCD, RFX7, ENTPD6, GMDS, WEE1, RND3, LGI4, CORO1C, CDA, INPP4B, THRA, FKBP5, AMOTL2, ZFP36L2, GRHL1, SACK1B, LSP1, MACROD2, VAC14, TCP11L1, ITGB1, RASAL2, MAF, EHD1, SPARC, FXYD3, TMBIM1, PLEKHA7, TJP2, GAPDH, FOLR3, JAGN1, FLRT2, MFSD2A, NACC1, SREBF1, VMP1, GPRC5A, GOLGA4, HDAC9, ABI1, TMEM154, CRIM1, STON2, AHDC1, IFNK, ANXA2, MEAF6, PIK3C2A, POLR3GL, DNAJB2, C1orf21, ANXA8, IER5, KAT2B, ENDOD1, CWH43, BICD2, XDH, EPSTI1, ANKRD40CL, FOSL2, RGS2, CHSY3, C9orf85, KLHDC7B, HOXA7, NSFL1C, PRSS3, RNF141, PTGFRN, MED4, LAMC2, PISD, NEUROD1, TRERF1, STX10, AMBRA1, UQCC1, C2orf42, SRGAP2B, IL1A, SPIDR, PNMA8A, COA1, ANKFY1, CBX1, PWWP2B, RHOH, PRDM1, DNM2, SEMA3B, RFC3, GADD45A, MYL12B, KCTD4, SPTB, ELK3, KLF7, LURAP1L, EZR, FHIP2B, PHF20, HERC3, C1orf116, KAT8, ELOVL6, PAK6, NOTCH1, BMAL2, PSG5, NUP88, WNT7A, PSD4, UBL3, CCN6, TP63, MYO1B, IBA57, EPHB3, RNF43, TM4SF1, UBR4, LRIG3, KIF5B, PITRM1, MYO1E, GRAPL, UBE3C, PSG4, GSK3B, SOCS6, GRAMD2B, IL1RAP, RGS20, VAV3, PUM2, BABAM2, HEXIM2, IL18, ENSA, ACKR3, FJX1, HSPBAP1, EEA1, TMOD3, CTNND1, NBPF9, DUSP14, PSG1, ITGA2, STK24, CYB5D2, AP4S1, UBE2G1, ARHGEF28, EXOSC7, NSF, PERP, PLCB3, IL12RB2, ARL2BP, DEDD, KRT80, AHNAK, TEAD3, OXSR1, KRT14, APP, MED29, PCDHGA11, DDX59, PARD3, USP31, TRAF3IP2, ETV4, PPP2R2B, SLC38A2, TACSTD2, CLDN1, LGALS7B, BHLHE40, PLEKHG3, SMURF1, GNAI2, TNS4, SFN, NUMA1, EPAS1, PCDHGB6, SLC39A1, S100A10, KRT78, GNG12, MICALL1, MAGEF1, CHD2, NR1D1, NFIC, SLC7A1, FRMD4A, IRX2, CTTNBP2NL, MYO18A, ERN1, MEF2D, EPHA4, NFE2L2, TAF1B, ARID1B, CLDN16, TADA2A, C11orf91, PARD6B, FGF2, CAST, RHBDL2, VAMP2, PFKP, ASAP2, RAD51B, OGDH, SRCAP, DEDD2, PRKCH, SERPINE1, MIDN, UBE4B, TFIP11, DYRK1A, SACK1G, ANKRD11, ERG, PCDHGA2, MED15, SLC22A3, ITPRIP, S100A6, LRRC49, SERTAD1, EXD3, ERRFI1, BTG3, LCE5A, FAABTP, NFIA, NRG1, CELSR2, OSBPL10, COL27A1, PRSS36, BCAR3, INPP5B, CRYBG2, MBP, HAPSTR1, SLMAP, ADK, SLC11A1, FAT2, TMEM217, ANXA3, KDM2A, STPG1, PRICKLE3, PDZD2, GTF2IRD1, SBF2, KDM6B, ZDHHC18, PSG7, KRT81, RHOD, PGRMC2, ATP6V1G3, EPN2, ARF6, HMCN1, LGALSL, AFF1, GJC2, AKNAD1, CACNB4, TAGLN2, EGFR, FGD2, NEDD4, ATP10D, C4BPA, NBPF10, WWC1, ABLIM1, LNX1, PCDHGB4, ZDHHC1, S100A11, PSMG1, PPL, GCNT4, EPHA2, TRUB2, CPXM2, SLC44A1, GALNT15, ZBTB48, GALNT5, CITED2, EXPH5, PCDHGA7, MCL1, NWD2, TMEM45B, SQOR, CCDC51, LSM3, PLLP, NIPAL3, ZNF395, B4GALNT3, RAPGEF1, CDYL, SIPA1L3, APCDD1, SPINK5, ZC3H4, GTF2H5, PCDHGA3, SMIM13, PHLDB2, IL4R, NUAK1, FEM1B, RAB18, FST, TRIB3, WBP1L, APBB2, IL37, DSC1, YAP1, PPFIBP1, METRNL, SPP2, GFOD1, PPP1R15B, MED18, RBBP8, MYH9, MINK1, RXRA, FGFBP1, CTSC, SPINT1, GAB1, MACF1, GSN, TINCR, GM2A, EVC, ADGRA3, ITGA6, GAREM1, SMG6, KLF16, SMAD3, TSLP, SPOPL, CYTH1, PI4K2A, PIK3C2B, TMEM40, EDN1, YARS1, DNMBP, RNF144B, FRMD6, FANK1, SHB, PHLDA3, PEDS1-UBE2V1, LPAR3, NCOR2, EFNA5, UPP1, LYST, CLIP1, MYO5A, ACTN1, CIC, SAP30BP, VANGL2, IRAG1, CNOT12, DSG1, CEP85, SERPINB5, CHD9, ZMYND8, SLC47A2, NIBAN2, ACBD3, TFAP2A, AZIN1, FILIP1L, GRK2, ETS2, CNTF, ETAA1, EMP1, FAT1, FBXO31, DCBLD2, EHF, MIDEAS, DR1, KCTD7, EGF, C6orf132, SIGLEC15, SRGAP1, ZFP91, GLTP, ZFP36L1, PPP2CA, FKBP9, NHERF1, AGTR2, SYT8, PCDHGA12, SPIRE1, VAV2, STK4, KLHL21, XPC, SLAIN2, SLC25A5, KIF3C, IRF6, PMEPA1, WDFY2, PREP, FSTL4, FGD6, CDK6, DOCK9, ELF3, MAST4, TLL1, SDC1, IGF1R, PDGFC, MYO16, SERINC3, TINF2, DSE, ITGA3, KRT1, LRP5, UBXN11, PRR14, JMJD7, GNAI1, PCBP1, LIMK2, CYP26B1, KRABD4, MRPL45, GPSM2, ZBTB38, SLC38A4, KLF4, CYP27C1, TUBA1C, MAPKAPK3, ETF1, IL22RA1, VPS37B, NUDT18, DLX2, SRRD, NEFL, PELI1, WNT3, FOS, ST3GAL3, ABLIM3, ENC1, SKIDA1, KRR1, TMEM184B, KANK1, SPTLC3, ID3, NCAPD2, ARL8B, SLCO3A1, P3H2, BCL11A, IRF2BPL, AHNAK2, TRIM55, OVOL1, EPS15, RAET1E, DSG3, CASZ1, BICRAL, ZBTB43, SEMA4B, PSG11, CCDC12, FGFR2, MTUS1, EHD2, CHMP4B, IGF2R, JCAD, FBXW7, LRRC8A, SDC4, ZNF503, PTPRN, FAM25C, TULP4, KLF3, LAMA2, ZCCHC8, TSC22D2, CAB39, SEC22B, AMOTL1, TBC1D10A, PPP1R12B, SNN, USP2, CD180, JUP, NFE2L1, AOPEP, SNX33, ANXA8L1, ZC3H12A, C1QBP, BDH1, RUFY3, QPCT, THRAP3, RALGDS, PPP4R1, ITGB6, RNF185, SBNO2, TLCD3A, VEGFC, ESYT2, KPRP, HNRNPA3, IL20RB, F2RL1, LPP, STOM, SIAH2, ATG13, TNRC18, CD9, KDSR, UGCG, CLIP4, IFFO1, PSG6, ZBTB17, CBR3, FAM161A, PLB1, CTNNBIP1, BNIP3L, MTAP, TFCP2L1, YTHDC1, TTPAL, EPG5, TNK2, TJP1, HSF2BP, SRGAP2, ADTRP, ATP12A, PNKD, PCDHGB5, MAP4K4, RELCH, RTKN2, RFX2, SP3, SEMA6D, LMNA, PTPN3, SH3GL1, RNF217, DPP9, TANGO6, PCDHGA8, TRIM31, DDX47, CADPS, PARN, SUGCT, BCL9L, PLEKHA1, B4GALNT2, MCC, TPBG, PCDHGA10, CDH3, NOTCH2, HMOX2, MRTFA, POF1B, HORMAD2, CTSB, KIF13A, SLC20A2, WSB1, OTUD7A, PEDS1, TGM1, FURIN, ARTN, BCAS4, SIRPB2, PKP1, HNRNPL, TGFB2, NAV2, NDFIP2, TNNI1, TENT5B, SOX9, RPAIN, IGF2BP2, NFIX, TRAK1, SLC22A2, RAI1, EXT1, NRP1, SEMA7A, EVL, DUSP5, TPCN1, SRGAP2C, PCDHGA6, FOXN1, PTPN1, PCDHGA5, SRPK2, CSNK1E, POMZP3, CD44, PLXNB1, TCP11L2, NID1, SLC66A2, SDK2, TOP1, KLRC4-KLRK1, TBC1D22A, CSNK1A1, STK3, PTK7, GSX2, RASGEF1B, DKK1, SHF, ZNF83, PHLDA1, PPP1R14C, NDEL1, DUOX1, ATOX1, RASSF10, IQGAP1, TNIP1, GPR156, SH3PXD2A, FOXP1, CDH2, MMUT, LRP11, PFDN2, CTDSP1, ULK4, LGR5, CFLAR, SLC5A10, MOB3B, MYL12A, INO80C, NINJ2, NIPAL4, AMMECR1, IGFL3, TRNP1, HDAC7, SCARB2, FEM1A, MAP3K14, ZMIZ1, SLC22A23, PRKAB2, SREBF2, HDGF, SUSD6, ZNF217, REXO1, CERS6, MN1, PTPRF, KRT23, CELSR1, FKBP8, CITED4, SERPINB2, PALLD, ZDHHC7, ZRANB1, RAC1, ARL2, SRP68, JMJD7-PLA2G4B, SH3RF2, TNNI2, ACTL7B, MNT, PKM, EIF3L, TMCC3, CREB1, CRYL1, NEMP2, FRYL, PLA2G4E, BAG3, RBMS1, P2RY2, ARK2N, DCST2, ERCC1, BARX2, TRIM16, MTSS2, HMGA1, SOX6, TMEM63B, KRT17, GRAP, PPM1F, NECTIN4, MYO5B, CDC27, THADA, IER2, GLIS2, HK1, ARHGEF37, NFX1, CMSS1, IL6R, TOM1L2, OLA1, PHLDB1, MAGIX, PRSS8, DUSP1, DGKA, SLC49A4, FBLN1, CDH1, SH3TC2, DAGLB, GSTO1, BCAS1, RARG, PDLIM1, PPARD, STN1, RUSC2, RIC1, MYOM3, LRRC74A, CEP20, LGR4, USP40, NECTIN1, NMT1, PCDHGC3, NUCB1, JAG1, ASPG, IRAK2, PAX8, ITPK1, CHCHD6, IGSF22, FNDC3B, LHFPL7, MAPKBP1, PLEKHG6, ARID5B, MPZL3, PRRC2B, MAP3K20, ZBTB7A, UBE2V1, COG3, EFNA1, ZNF462, MYPN, SGK1, CEBPB, MAP7D1, CDHR3, PIM1, DLG5, ZNF212, C10orf67, PLEKHM1, ARHGAP1, SYT2, CCR7, PAWR, ATP2B4, KPNA7, TPD52L2, TRIM29, RANBP3L, EGFL7, SLC4A3, SEMA3F, PCED1B, EED, CSTA, IPPK, NUAK2, EREG, RHOV, GTF2F2, ST6GALNAC2, FKBP15, LMO7, PLCXD2, BTBD16, ZDHHC3, TXN2, C1orf105, SH3BP4, FAM25G, ATXN1, EEF1G, GNAO1, FGFR3, MALT1, SLC2A1, EIF3K, ADAMTSL4, ELL, KLF12, CLASP1, RBFOX2, DYNLRB2, LRRC28, IRF2BP2, DGUOK, FAM135A, TMEM45A, ARL4D, SH3BGRL3, PTK2, CLTB, EPHB2, POU3F1, FEM1C, LAMP1, TRIO, OPTC, S1PR5, PXN, LYPD6B, HR

Column: embr0016-0863-sd21.xlsx-ST20B-Supplementary_Table_20B_z-scores_for_genes_identified_in_both_RNAPII_ChIP-seq_and_RNA-seq_for_the_genecluster_1_identified_by_RNAPII_ChIP-seq; embr0016-0863-sd21.xlsx-ST20B-Unnamed_6
Caption: Standard deviations for genes per stage in each cluster are summarized in Supplementary Table **S20**
Genes (227): CPEB2, RNH1, EPHA4, GNAI1, SLURP1, DYNLL1, ERBB2, GPX4, PNN, KRTDAP, CXCL14, IFNGR1, HMGN2, BDH1, SAP30BP, SHF, SLC61A1, SACK1G, TEFM, RPL15, CPTP, RDH12, FBXW7, CDKN1A, EHBP1L1, CDKN2AIP, PMAIP1, PPP1R9B, RHOD, NFE2L2, SLC30A5, PCDH1, HES1, MED19, SREBF2, GORASP1, CCDC59, SRP9, TMEM9B, TPGS1, SERPINB8, PLEKHF2, IGFL2, TMEM54, ARHGAP27, F2RL1, IGFL1, CCNDBP1, RPL22, FAM162A, OTUD1, PLEKHG3, EPHB6, SIK1, GJB4, C1orf116, LGALSL, CD24, EFNA3, CALML5, DAGLB, PMVK, TGIF1, IP6K2, PUF60, C6orf47, SRP19, CLIC3, RBM3, HMGB3, CIMAP1B, PSAPL1, MAPK13, SERF2, RHOV, PLCD3, IVNS1ABP, IFNK, POP7, HSPA4L, CYSRT1, LYPD3, ZNF703, DNAJB2, APOE, CDKN2B, SYNGR2, ZFTRAF1, PRSS23, MED10, GSN, DGCR2, KRT77, MIDN, DDR1, EFNB2, WDR46, NR1H2, ARHGEF37, SPRR1B, C1orf74, KRT1, FGF11, RNF19A, RPL6, FILIP1L, NDFIP2, PPDPF, KLF3, GFOD1, CTNNBIP1, DHRS1, EXOSC7, ZNF593, DSG1, NAT14, ACKR3, A2ML1, SAMD9, GADD45A, RNF144B, ZNF24, ENDOD1, DSC1, AKT1S1, SPTSSB, AP1M2, CYB5R2, GTPBP2, PTGFRN, BTG3, UNC50, SDC4, TGFBI, SC5D, GALNT6, IGFBP3, TPM4, RAB25, IPPK, DNAJC15, MATR3, KLF10, ERF, MAF, TMSB4X, RPL24, TMEM254, COX4I1, ARHGAP23, ATP1B3, EXPH5, RPL22L1, SLC38A5, IMP3, GLMP, WFDC5, SCAMP2, SH2D3A, CIRBP, SPRR1A, ID1, BCL6, MAL2, ARHGAP30, AMPD3, PPP1R18, SH3GL1, BNIPL, IDS, BZW1, RPS16, FOXQ1, KANK1, SACK1B, FAM43A, MRTO4, LY6G6C, HSPB1, PTGES2, TMEM154, EGR1, HSD17B8, GPR87, CYBRD1, KLK5, CTSV, CLTB, PTPN14, ADGRG1, DDOST, PIM1, RAP2B, BHLHE40, RPS3A, FABP5, DUSP2, ADIPOR1, MDFI, SAMD1, TUBA4A, VPS72, FURIN, NAGK, PLA2G4E, BTG1, ZNF750, LRATD2, USP5, PLK2, SLC39A6, IL11, FAM25A, MORC3, ULK3, FLII, ALDOA, APCDD1, RBX1, ANKRD9, KRT10, PSMA7, HOPX, SPTAN1, ARPC2, RNF141, ETS2

Column: embr0016-0863-sd21.xlsx-ST20C-Supplementary_Table_20C_z-scores_for_genes_identified_in_both_RNAPII_ChIP-seq_and_RNA-seq_for_the_genecluster_2_identified_by_RNAPII_ChIP-seq; embr0016-0863-sd21.xlsx-ST20C-Unnamed_6
Caption: Standard deviations for genes per stage in each cluster are summarized in Supplementary Table **S20**
Genes (75): NHERF1, CLDN12, H2AJ, GPNMB, TOB1, MAT2A, H2BC12, AZI2, BEX4, GRHL3, MAFB, IL1RN, JUND, GTF2A1, VMA22, CASP14, H2BC5, PHLDA2, RETREG2, KDM2A, CRYBG2, HMGB2, NDUFC1, SLC44A2, ZNF672, NDUFA6, ERV3-1, ALDOA, H2BC17, DNAJB1, TENT5B, HFE, RPLP0, H1-10, H2BC11, TGIF1, MCL1, ZNF408, H2AC11, PRRG4, SNCG, SERPINB2, GMPR2, UBE2S, TNK2, PPP1R10, AP5B1, B3GNT5, HSBP1L1, TXN2, TAX1BP3, H2AX, EPHB3, RGS2, INTS6, DCXR, FOSL2, CA11, TNFSF9, CEBPA, IER2, TRNP1, TSPYL2, CTSL, JUNB, SLC35A5, SGK1, H4C1, TMEM79, TAF7, FEN1, H2BC3, H2AC16, SACK1C, MPDU1

Column: embr0016-0863-sd21.xlsx-ST20D-Supplementary_Table_20D_z-scores_for_genes_identified_in_both_RNAPII_ChIP-seq_and_RNA-seq_for_the_genecluster_3_identified_by_RNAPII_ChIP-seq; embr0016-0863-sd21.xlsx-ST20D-Unnamed_6
Caption: Standard deviations for genes per stage in each cluster are summarized in Supplementary Table **S20**
Genes (707): SRSF3, ARL6IP1, CREBRF, RNF39, ABHD8, RAF1, TSC22D2, GNAS, GOLGA7, ZNF394, AGPAT5, PPARD, OSER1, ZBTB17, PMPCA, USP53, CD63, LRP10, PEA15, GDE1, PITRM1, EIF1AX, TMEM40, DNAJC5, RBM7, DPH3, KLHL21, TBC1D9, UBAP1, COX7B, TBCC, SSR3, SAP18, UCHL3, GADD45B, MAP1LC3B, LCE2C, GSTO1, TRIM25, HSP90AA1, SH2D5, CHMP1B, ADNP2, EXOC8, GPS2, PLEKHM2, RPL10A, PIK3C2B, HNRNPDL, TFE3, SUPV3L1, NPC1, MED20, XKRX, GBA2, PELI1, TENT5A, JMJD1C, RBM4, LIPG, LAMTOR3, TPD52L2, AZIN1, ACAD8, VMP1, LCE3D, TOMM34, VPS37A, PIP5K1A, ZNF335, MYCT1, CYTH1, NGDN, UBB, BCAS2, CNFN, MED21, HIP1R, YPEL5, DENND2C, GLA, LCE1F, DHCR7, PER1, PSAP, OSGIN1, TIPARP, TJP2, TRIB1, VPS33A, SLC20A1, HLA-A, OGDH, SERPINB7, RDH13, PLEKHM1, MKNK2, MPLKIP, CUTA, CLN8, ZNF426, DCBLD2, FNIP1, C7orf57, KHDC4, KIF1B, CYCS, ZCCHC9, BYSL, DNAJB9, SMIM29, MFAP1, MYO5B, CHMP2B, OAT, DDX47, GET3, ZNF841, FOXO3, DAPP1, ABHD16B, PNPLA2, JOSD1, TYRP1, DUSP1, MPHOSPH6, NPR2, VPS4B, NIT1, CHORDC1, CD68, ZNF460, TIGD2, HMOX1, UQCRFS1, MIEF2, CTSA, SAFB, MYL12A, ILRUN, MAP3K20, UBE2B, MAP3K13, RIPK2, CXCL8, PPP2CA, HERC4, PNP, ALYREF, DUSP10, TOX4, CSRNP1, ABL2, TEAD3, THOP1, LRIF1, CST6, S100A9, ATPAF2, SKIC8, SON, WHR1, ATP6V1G1, CALCOCO1, CTR9, SQSTM1, CLUH, ZCCHC8, DRAP1, TAF13, SPRING1, KLC3, LCE1A, EPS8L1, PPIF, TIMM44, TRIR, PSMD2, HAPSTR1, UFM1, SMCR8, SLC66A1, ZCCHC10, TOM1, SPNS1, POLR1H, DVL2, TMEM80, TPRA1, ELOVL7, TPMT, CLDND1, HSPA8, TRIM33, PIEZO1, FYTTD1, HNRNPH1, ZNF212, TMEM79, NLRP10, ORMDL2, FBLIM1, LCE3E, ZBTB43, SPAG9, PLCXD1, USP2, CDSN, ELOC, DPM1, CRB3, MAFG, CTNS, KRT34, SIRT7, AFF1, NFIL3, MED13, LCE6A, CFAP20, HNRNPH3, ZBED6, FKBP15, NCCRP1, ZNF830, RSRC2, FBXO45, ZNF292, SNIP1, PHACTR4, ADM, PSMC4, TBC1D20, STAM, TSLIG1, IFRD1, ATP6V1B2, ABCF1, HAS1, PPP1R15B, WDR45, FICD, GRPEL1, PIGA, ATP6V0D1, TEX10, ATP6V0B, VGF, TDG, WASL, GPSM1, PFDN2, ATOX1, ZNF57, ARL5B, LRRC59, ILF3, CPEB4, UQCRC2, RAB1A, EIF1AD, SERINC3, BNIP3L, BAG3, MED28, LCE2D, ELOB, CLK1, UBC, VPS26A, CKS2, ARC, FAM131A, ZNF622, CSRP2, DDX24, TIMM13, KRT78, MRPS15, PHF13, MED29, DEDD2, ZFAND5, RAB7A, HSP90AB1, ZNF165, XDH, TNFAIP3, BAG6, MIEN1, PLK3, ACP7, ENTPD7, SLC25A25, RAMAC, PNISR, TERF2IP, IL6R, RNF11, PCF11, PIM3, LAPTM4A, BAIAP2, DEFB1, ZNF91, CREG1, JMJD6, CWC25, ARF4, GNL2, SLC6A14, TRAPPC2L, BCL6, IL36RN, NOTCH2, PPP2CB, SELENOT, MAB21L4, TMEM11, ARLN, PRELID1, SMPD1, MPZL3, MSANTD3, MBP, ETS1, NDRG2, RLF, COPS2, NAMPT, TPP1, SELENOK, TCP11L2, ETNK1, HSPB8, RPL36AL, MXD1, OXLD1, NFKBIB, IER5, DHRS11, SLCO4A1, WDR53, CDK7, RRAGC, DDA1, KRT23, GTPBP4, SPAG7, PLA2G4B, HMGA1, LNX1, TMEM86A, FCHSD1, PFKFB3, HSPA9, ZMYND19, U2AF2, SERTAD2, WSB1, PAF1, RAB13, BLVRB, ANGPTL4, BICDL2, SENP5, YWHAG, MAFF, ANKRD22, PPM1A, PRELID3B, DUSP4, SMNDC1, ESYT3, RSRP1, SCNN1D, METTL2B, NUCLEOLIN, TRAPPC3, STK40, HINT3, ETF1, HDAC9, PSMD8, CRY2, DAPK3, CHD2, GRN, CRCT1, HNRNPH2, RAB21, FAM53C, ZSWIM4, BLOC1S3, DUSP3, DNAJA1, CLCN7, RB1CC1, GABARAP, CYLD, FBRS, HSPA5, NOP10, RPLP1, NOSIP, TOR1AIP2, CRKL, AHCY, CIART, HSPA1A, RNASEK, USP38, NUP58, YY1AP1, RNF223, SPINT1, RPL26L1, ANKHD1, RBBP6, PRSS22, HNRNPA0, HNRNPL, DHDDS, STRAP, SRSF2, EHF, RNF6, LMTK2, SET, CHIC2, SDCBP2, PSME3, YOD1, SPART, ATP6V0E1, CLTA, HSPA6, ZFP36, SERTAD1, USP36, BLZF1, HNRNPA3, EIF4A3, NCR3LG1, SREK1IP1, SLC31A2, MED6, UBE2D3, PIP4P1, HSPH1, MBD1, CLPTM1, SLC35F5, IST1, HBP1, SUPT4H1, EMD, TCEAL9, CNOT2, SLC20A2, TBC1D10A, ATP6AP1, RRAD, RNASE7, VSIG10L, MSMP, NBL1, CCNL1, RHCG, SGMS2, ISG20, TOR1AIP1, RAB9A, ATMIN, ZFAND2A, SUN2, GSX2, C11orf96, KAT8, ZC3H15, PNRC1, B4GALT2, DNAJB12, NOAZFP, ATP6V1D, LYSET, MYNN, VPS11, OVCA2, ZNF554, NEDD4L, MTCH1, HES6, STX3, ATP6V1C1, RBM48, SBSN, NABP1, RASD2, DAZAP2, DOHH, SYF2, ABHD5, VPS29, CAST, STIP1, CPA4, PRR9, EID2, CHAC1, TMEM203, TMPRSS13, AFF4, TSPYL1, HECTD1, DNAJC8, KCTD5, TJP1, FBXL19, RBM15, SLC35E1, PLAUR, DNAJA2, ZFPL1, SLU7, PNRC2, MFSD12, SPINK1, POLR3D, RNF114, PI3, TPRG1L, TMEM141, SF3B1, SRSF6, INSIG1, RASD1, MAEA, RDH10, GEM, CASP1, OXSR1, SDE2, BECN1, CITED2, CDC26, RASGEF1B, NXF1, SPRR2G, COQ10B, PLA2G4D, GAS2L3, EDEM1, PFKFB2, EPG5, WTAP, PRKAG1, EIF3F, TUBB3, EIF6, MOAP1, ARF1, RBM42, FAM32A, HEXIM1, LRRC57, BBC3, LONP1, SNRPD2, SIRT1, SPRR2A, TRA2A, SEC23B, TBC1D15, HCCS, GSDMA, WIPI2, VMA12, ATP6V0C, ATG101, TMEM208, BOD1, DDX39A, VPS37B, CHCHD2, VCP, ITPKC, PRDM1, SGTA, CORO1C, CD2BP2, PET100, AKT1S1, GOLGA4, ADAM9, SH3BP5L, UBE2H, ATG2A, LITAF, GTPBP1, PRPF31, LDAF1, KDM5C, ZNF263, NR1D1, YTHDF3, GBA1, EHD1, UBQLN2, PRSS8, NT5C2, APH1A, CCNK, SBDS, HSPA1B, SLC19A2, UTP3, LYPD5, PCBP1, IGF2R, CNST, CRYM, TINCR, BMP2, TBC1D22B, SELENOW, FEM1C, GRB7, TRPV3, EAF1, SLAIN2, MRM3, SAT1, FLCN, CDC37, DENND1C, CCDC124, ZCRB1, FEM1B, KRTAP19-1, COXFA4L3, PHF23, EIF1B, MPV17, GPATCH3, RUSC2, TOP1, RAB5A, UTP11, RIT1, ULK1, CXXC1, MAP3K8, ARID5B, GABARAPL2, FTL, SARAF, ELL, MUL1, IDI1, SURF2, ZNF207, WBP2, OFD1, ATF3, TACSTD2, CDK4, AP5Z1, COMMD3, BPIFC, LCE1B, STX5, NACA, OSTM1, MAP1LC3A, VASN, GET4, ARL8B, POLE3, RNF222, PSG2, VARS1, IL33R, AEN, CCNC, PARD6B, NEU1, HNRNPA2B1, RGP1, MAP2K3, NFKBIA, TRIM16, KPRP, RIMOC1, CMTR2, GTF2H1, SLC3A2, SFPQ, SLC25A44, PPP1R15A, NR1D2, UBALD2, TMEM60, EIF4E, CDC34, ATP5MC1, NFKBIZ

Column: embr0016-0863-sd21.xlsx-ST20E-Supplementary_Table_20E_z-scores_for_genes_identified_in_both_RNAPII_ChIP-seq_and_RNA-seq_for_the_genecluster_4_identified_by_RNAPII_ChIP-seq; embr0016-0863-sd21.xlsx-ST20E-Unnamed_6
Caption: Standard deviations for genes per stage in each cluster are summarized in Supplementary Table **S20**
Genes (252): H2BC21, CDH3, WBP1L, ERG28, ARRDC3, ALKBH7, ADI1, WEE1, PTS, IRX3, H4C3, PTPRF, MTLN, CD9, ELOVL1, MRFAP1L1, CAVIN3, CCNA2, H3C11, ATG16L2, H2AC4, PPP1CA, GMNN, H4C5, TYSND1, FAT2, H3C7, PAFAH1B3, SOD1, H2AC20, ARRDC1, ECM1, GPX3, SERPINE1, S100P, CDC42EP1, H2BC18, ERLIN2, PCBD1, S100A14, AQP3, NIPAL1, COX14, SET, KLK10, DNASE2, KLHDC8B, IDH2, TM4SF1, KIF22, H2AC15, MT1X, HAUS4, ETFRF1, MRPL57, IMPA2, DIPK2A, ZWINT, PSMG1, H3C1, GAPDH, RAB3D, USP1, COA5, H3C12, H4C8, PYCARD, BCL7C, RPS19BP1, SHC1, FAM110C, H2AC12, H3C10, SMPDL3A, GTF3C6, INO80C, TRIM7, H3C2, HSD17B10, ZFYVE21, SLC2A4RG, FGFBP1, ADH5, IL1RN, PDP1, MRPL23, MFSD2A, SEMA3F, TMEM107, TMEM254, H2BC15, RNASEH2A, TSTD1, FDPS, CYB5R1, MRPS33, H3C8, CALM3, DRAM2, ASAH1, TRMU, KRT19, DBI, LDB1, FOS, RNF139, DDAH2, KLK11, GATD3, ARL6IP5, GPC1, HTATIP2, MPC2, PUF60, NDUFC1, CCDC51, ALDOC, H2BC5, ISCA2, KIFC2, SYT8, FAHD1, MRPL40, ID3, ACAP3, KRT15, LYNX1, RAB34, RHOC, H4C4, VAMP8, FASN, MRPL9, FADS1, ARV1, LY6D, S100A4, TNNI2, BEX3, COX5B, H2AC14, GRHPR, NDUFA1, H1-5, PLIN2, H4C2, H3C3, H3C6, MYCL, H2AC17, CETN3, CALML3, H2AC13, CEBPD, DMAC2, FAM89A, H3C4, WNT10A, CDC20, H1-2, PACSIN3, CTSD, GSTA4, CKAP2, H2AC6, SLC2A1, TP53I13, COMTD1, ALDOA, H4C12, SERPINB13, TRIP6, PTMA, PRODH, SDC1, VDAC3, TFAP2C, H2AC21, CA2, GJB5, ZFTRAF1, NME3, C1GALT1C1, COX17, KLK8, CBR1, SLC25A11, COQ4, FAABTP, ADIRF, H2BC9, P2RY1, CAPG, TMEM160, ARL2BP, TK1, ASF1A, ZNF436, ARSI, SERF2, PIGY, STARD4, SLC33A2, MDFIC, TMEM43, MMP28, NHP2, FOLR3, H1-1, RETSAT, RDH11, H1-3, ZBTB7B, H2AC7, TMEM126A, GMPR2, C12orf57, H2AC8, SLC30A1, EMP3, HMGB1, FSTL3, NUDT15, MT1E, CES2, H3C13, COX7C, PLP2, FXYD3, MDH1, GMFB, ZNF428, DEF6, MED7, DSC2, PDPN, SCOC, BAP1, H2BC14, UGT1A6, NMRK1, EPHA1, H4C6, SRD5A1, LAMB2, H2BC13, PLA2G4F, RIN1, GPR15LG, HES2, NDUFS8, H4C13

Column: embr0016-0863-sd21.xlsx-ST20F-Supplementary_Table_20F_z-scores_for_genes_identified_in_both_RNAPII_ChIP-seq_and_RNA-seq_for_the_genecluster_5_identified_by_RNAPII_ChIP-seq; embr0016-0863-sd21.xlsx-ST20F-Unnamed_6
Caption: Standard deviations for genes per stage in each cluster are summarized in Supplementary Table **S20**
Genes (385): OST4, STAT1, PSMA4, C5orf15, TSEN34, NDUFA2, ANXA8L1, RAD51C, C1QBP, LRIG3, DUSP7, CAV2, S100A11, HES5, DOK4, CDIPT, ARF3, GJA1, TAP1, SCRN2, RPS27L, TMEM168, TCEAL8, CCNG1, ANAPC16, EEF1B2, CDCA4, RTKN, ZDHHC12, ZYX, MED7, EXOSC8, ITM2B, SNRNP25, COL17A1, PIGP, TOMM7, ERP29, CTBP1, TSPO, KANK1, EMP2, CYP51A1, DDB2, FBXL3, TBCB, PPL, TMBIM4, SRP19, HSPB3, XPO1, NDUFS2, LDLR, ENO1, ACSF2, SUMF2, TP63, FDFT1, CSTA, MYO18A, EID1, GLRX2, LDB1, MZT2B, TUBA1B, SERPINH1, EMC10, ALKBH6, OARD1, VPS28, MT2A, CENPB, ARPC5, STUB1, IFIT1, FLRT3, FIBP, BNC1, TUBA1A, MPI, ITPR3, AK3, NDUFS5, PDHB, PDCD2, SACK1H, GDI2, LTB4R2, TTC22, AGRN, MID1IP1, TXNDC17, HRAS, CD44, DNPH1, LGALS7B, RRP36, XPC, COMMD6, HDGF, FLNA, SIAH2, DDR1, RNF217, GEMIN6, BCAM, OXA1L, LFNG, ATP5F1C, APRT, PSME1, ITGA3, MRGBP, CIDEB, TAP2, YAE1, COA3, NDUFAF8, CAVIN1, CZIB, CAPN1, POLE4, TMEM101, IRF9, SEC14L2, FBXL19, TFRC, MOGS, PLEC, ITGB4, CRABP2, MRPS21, ATP5PO, TAF15, FAM219B, GCC1, CERS2, REXO2, UQCRH, EXOSC6, PDLIM4, TPM1, FAM8A1, TTLL12, WDR54, MRPS16, SULT1E1, TRIM22, GFUS, LZTS2, ARL4D, ZNHIT1, MRPS26, JOSD2, IFFO2, SLC25A28, TMX1, NDUFB10, KLF13, TRIM29, HINT1, MPG, NDUFC2, CUEDC2, MRPL54, PPP1R14B, DSC3, MZT2A, DUSP23, CBX4, MRPL20, RNF7, KRT6B, SLC39A10, RRAS, LYNX1, CDC50B, TOPORS, PREB, GRSF1, ARL14EP, PSMB6, UROD, NCBP2, SLC7A1, IRX4, SHISA5, PAXX, TWF2, METTL26, FBXW5, FADD, NDUFV2, APEH, ARHGDIA, UBA5, CFAP68, GAS6, SMAD5, ZBED2, HACD2, RWDD2B, C11orf58, ZNF524, TRIB3, CITED4, TCHH, ETHE1, RNF40, SHC1, GJB6, SPTBN2, OAZ2, COQ9, SRXN1, ATRAID, UQCRC1, IFITM1, MIF, EXOSC2, AGA, R3HCC1, TUBB, MRPL43, TM9SF1, PRMT2, CNIH4, CNN2, PPCS, PFN2, NIBAN2, PIH1D1, DMAC1, SSNA1, TMEM14C, KRCC1, NDUFB4, NDUFB7, TMEM115, AP2M1, INKA1, C9orf78, PRDX1, DEPDC7, TMED3, GNAI2, ANP32A, CAPNS2, PALMD, SSB, VASP, UQCRB, IL20RB, RANBP6, IFI44, AJUBA, MYD88, MIER1, RPL37, C1orf35, IER5L, DUSP12, ALDH3A2, PFN1, UBL4A, PKM, COPZ2, PLEK2, BTBD6, ANP32B, HLA-C, CBX3, ELMO3, ATP5MC2, BICD2, KEAP1, HACL2, PSMC3, ARL6IP4, GALK1, TLCD3A, PYM1, UGP2, YBEY, PEX39, LSM4, YJU2B, ZBTB1, ZNF768, VPS4A, RPL29, MPZL2, MRPL17, KHNYN, DDX60, PRDX2, TM7SF3, EVPL, OTUB1, MAPKBP1, HPS6, NDUFA3, COG8, METTL17, IFIT5, DHCR24, TMEM250, PIGC, STARD7, CCDC90B, CAMK2N1, DYNLT1, MCRS1, ISG15, EPGN, BBLN, EXOSC3, RBIS, ELP6, KRT6C, PSMG3, LMAN2, TSR2, KITLG, ST6GALNAC2, COPS8, TRADD, EML2, PCNA, XYLT2, FDXR, TAGLN, IRF7, TSLIG3C, BOLA1, ACTR1B, PRMT1, MYG1, PTP4A2, EPHB4, BCL2L1, PPIB, MAD2L2, CCL27, HYAL2, NOTCH1, TXN, MMP14, KLHDC2, PSMB8, NIPSNAP3A, TMEM129, PAQR7, CLCA2, EI24, TNFSF10, PET117, NFE2L1, PLPP2, GTF3A, CD151, BAD, MAZ, VAV3, TMEM42, IFI6, SIVA1, B4GALT7, TNS4, LSM7, RNF187, DUT, DEGS1, CAV1, OAS1, SYPL1, MRPL16, EPPK1, HMGA1, NUCKS1, PDCD5, NME4, VPS36, IMPDH2, ATP5ME

Column: embr0016-0863-sd21.xlsx-ST20G-Supplementary_Table_20G_z-scores_for_genes_identified_in_both_RNAPII_ChIP-seq_and_RNA-seq_for_the_genecluster_6_identified_by_RNAPII_ChIP-seq; embr0016-0863-sd21.xlsx-ST20G-Unnamed_6
Caption: Standard deviations for genes per stage in each cluster are summarized in Supplementary Table **S20**
Genes (332): SMURF1, PHLDB3, RTCB, AHR, BNIP2, LARP6, SOWAHC, OASL, RNF185, DENR, TMEM126B, ID4, NRARP, AMOTL2, GRHL3, EP300, MAB21L4, SERP1, IRS2, PAIP2, MED8, ZNF274, SNRPG, RBM23, IP6K2, ANKLE2, GNL1, GNAI3, ACTN4, SPRR2D, LRATD1, CD55, SLC10A6, RAET1L, KLK7, SLPI, ELL2, RBM5, KIFC3, HOPX, UBA1, STOM, FBXO3, NFX1, ACOX1, NR3C1, STEAP4, NSFL1C, HNRNPU, SSBP1, CDC42SE1, MAGOH, SRRM2, SRSF1, DUSP14, PIK3IP1, PICALM, TJP2, H1-0, ZSWIM8, KCNG1, HSPA2, PDCD6IP, LRRFIP2, RTN4, LRP11, ERBB3, SUPT5H, LIPM, EGLN3, SPINT1, PURB, PTP4A1, CHMP1A, RPS13, CARD18, CLK3, ZBTB21, RCAN1, EIF4H, TAF1D, DUSP16, CTSB, WAC, SERF2, TTPAL, CEBPB, MRPL14, C11orf68, JPT1, CDA, ZNF431, PSG4, GPRC5A, TUBB2A, DAAM1, SPRR2E, SCAF1, ARAP2, RAD23A, PFKFB3, ZNF662, PXDC1, SLC5A3, RPS6KB2, RORA, MAP2K7, CSNK1E, MAFK, EIF5, H2AC25, PLA2G2F, RHOB, STARD13, YWHAE, PAFAH1B1, GRPEL2, DYNLL1, BAG1, ARFIP2, RABGEF1, TSEN34, WDR26, GRAMD2B, ZC3H11A, EREG, LCE1C, CCN1, SRP68, YARS1, VAPA, SKP1, FZD8, ARPC5L, PABPC1, MAPK6, RBM4, GADD45G, PTBP1, KLF6, BCL10, CHMP4B, ADAMTS1, SDF2, CLDN1, EPHA2, SDHAF2, HLA-B, RND3, KCTD11, ZNF770, ATF4, C3orf52, DLX5, DNAJB6, HES4, GAST, CLIP1, UBE2G1, EIF1, FOSL1, CCNL2, ZKSCAN1, RPS9, DLGAP4, AVPI1, ERCC1, XBP1, NAT9, SLTM, MCM7, ZNF121, TNFRSF12A, CHRNB1, NIPAL4, SSU72, TMEM45B, CRK, KRT75, CALR, RAB18, NAP1L1, METRNL, ZNF586, IER3, C11orf91, FIS1, DDX5, BRMS1, MMADHC, FLRT2, GRHL1, SMIM7, PPP1R18, SPRR2B, HNRNPUL1, CYP4F22, IVL, TUFT1, JUN, UBE2R2, CLIP4, SPTY2D1, OVOL1, PI4K2A, ADTRP, HERPUD1, SET, NOCT, P4HB, AKAP8, MYO1E, RNF10, POLR2K, TGM1, SLC25A6, TUG1, GRB7, ADGRF4, KLF4, PSG7, ADNP, SESN2, FAM53C, RPL41, REL, SERPINB3, SIAH1, SRSF5, RAB11A, B2M, HBEGF, ADIPOR1, CD164, RPL27, UGCG, RELCH, SULT2B1, ANKRD13A, NPEPPS, FNBP4, RPL7, YTHDC1, AKIRIN1, RIOK3, RAB5IF, SMTN, GPN2, BACH1, SPINK5, THOC6, CSNK2B, COMMD4, EXOSC4, RDH13, ELOVL4, NECTIN4, RPL26, SYCN, SERPINB7, KDM2A, TBC1D17, NRBF2, ID2, ZNF791, CYTH2, LENG8, CENPT, SON, OSMR, SMURF2, CTDNEP1, LSM14A, PISD, HYOU1, FOXC1, EFNA1, TNKS2, SKIL, ZNF562, CNBP, ERBIN, C15orf62, POF1B, ABLIM1, ATP6V1E1, RBM39, ZNF217, FKBPL, HNRNPL, SDR9C7, CALM2, TARDBP, NDUFA7, PHF5A, TUT7, ZDHHC5, ZNF410, ANXA3, KLHL11, EIF3A, PITHD1, ARRDC4, DDX3X, NDEL1, CLDN4, SDR16C5, NRAS, CCDC9, POLR2A, DCUN1D3, EPS8L1, GOLGA2, PRMT5, KHSRP, PPP2R1A, HIGD1A, KDSR, KRT80, RANGAP1, SUMO2, RAB32, MED18, SAV1, DDX21, CRYAB, B4GALNT3, KCNK1, LURAP1L, ZPR1, ZNF800, NUP50

Column: embr0016-0863-sd21.xlsx-ST20H-Supplementary_Table_20H_z-scores_for_genes_identified_in_both_RNAPII_ChIP-seq_and_RNA-seq_for_the_genecluster_7_identified_by_RNAPII_ChIP-seq; embr0016-0863-sd21.xlsx-ST20H-Unnamed_6
Caption: Standard deviations for genes per stage in each cluster are summarized in Supplementary Table **S20**
Genes (87): ZNF395, NINJ1, IGFBP6, CA12, METRN, PEBP1, COMMD8, ADORA2B, MYCL, FAHD1, CCS, LGALS1, HES7, TXNRD1, GSS, ADRB2, KNSTRN, NQO1, PROCR, TMEM69, THBS2, GET1, SLC25A1, PDP1, NUDCD2, IFI27L2, SCD, S100A8, CCNB1, ATP1A1, MICA, MIER1, KIF20A, ABHD10, S100A6, PELO, AKR1C1, HK1, AP1S1, FGFR3, NOL7, SLC7A5, CCND2, AKR1C2, LSM2, NPM3, GCLC, MTX1, DNASE1L2, ANP32E, CAPG, AURKB, ARL4C, CTSC, NUBP2, EPN3, FSCN1, FEM1A, PYCR1, ADSL, TKT, GLUL, TSC22D3, FANCE, PTTG1, HMGB2, PSMA1, MYL6B, PDCD4, PNPO, GPSM2, SACK1F, RPUSD3, FKBP5, SMARCD2, CDK1, THYN1, MAD2L1, RNF5, FTH1, NKPD1, MIIP, DGCR6L, IFI30, DDIT4, CDCA3, UBE2C

Column: embr0016-0863-sd21.xlsx-ST20I-Supplementary_Table_20I_z-scores_for_genes_identified_in_both_RNAPII_ChIP-seq_and_RNA-seq_for_the_genecluster_8_identified_by_RNAPII_ChIP-seq; embr0016-0863-sd21.xlsx-ST20I-Unnamed_6
Caption: Standard deviations for genes per stage in each cluster are summarized in Supplementary Table **S20**
Genes (188): KDM5B, GDF15, TGFB2, CARD10, DHX9, MYH9, ZNF282, SURF6, FOXD1, PHC2, AKAP8L, TMEM127, DLGAP4, BAMBI, SNF8, GPX4, CCNL2, CCDC59, CDCP1, SMAD7, PLEKHJ1, SRP68, CLK3, PLSCR1, AARS1, PSMB8, TDP2, GSK3A, RPS10, SOX9, MET, PPP2R2A, TIMM17A, TIMM29, CEBPG, JAG1, ATP2A2, FST, GSTZ1, SMARCE1, TPM4, TMEM170A, IL18, LIG4, CAPZA1, G0S2, CASZ1, AREG, RIGI, EGFR, FAT1, CNPY2, PYGB, GGCT, FUBP1, MRPL24, C5orf46, SPARC, BRWD1, UAP1, ARHGAP29, SLC39A6, DKK1, C6orf120, IGF2BP2, WDR82, PAWR, GSN, NUFIP2, SP100, EIF2AK2, CSNK2A1, YAP1, CLTC, AMIGO2, TRAM1, YPEL3, NOP16, STK17A, SQLE, MAP7D1, PTOV1, ITGA5, PPP4R3A, NRBP1, YRDC, RTN4, SMIM26, LYNX1, ARL5A, MX1, TMED2, PTHLH, CCT3, AK2, DHRS7, PXN, IRX2, PHB1, PALLD, SOX4, CAB39, TFG, FLG2, DUSP6, FLG, IFIT3, ASNS, DPF2, ACTR1A, YBX3, PTP4A2, SERPINE2, GUCD1, TBC1D2, ALOX12B, GAR1, RAB14, BROX, CARS1, PHLDA1, ADGRG1, TMEM258, ARF5, GFOD1, BPGM, SIAH1, GLTP, HGS, TES, IAH1, PDZK1IP1, SEC61G, PHLDB2, CCN2, RPL7L1, GLS, INHBA, SH3PXD2A, AMD1, MICAL2, EIF2S1, TUFM, PTPRE, EBNA1BP2, CWH43, PCGF1, RAB10, RNF19A, TMEM45A, ACTN1, F3, DYNLRB1, HMGN4, ARPC1B, PSMD4, YY1, CWC15, TMEM147, TARS1, CRLF3, MACF1, HMOX2, CAMSAP2, ATXN1L, FARSA, DSTN, DIP2B, THBS1, GSDMC, RAB3GAP1, KARS1, PTK2, MTHFD2, PGRMC2, STK24, AIMP2, PRPF38B, PANK3, PYDC1, ITPRID2, FHL2, ERCC1, OCIAD2, CCT5, HARS1, FLOT1, SOCS6

Column: embr0016-0863-sd21.xlsx-ST20J-Supplementary_Table_20J_z-scores_for_genes_identified_in_both_RNAPII_ChIP-seq_and_RNA-seq_for_the_genecluster_9_identified_by_RNAPII_ChIP-seq; embr0016-0863-sd21.xlsx-ST20J-Unnamed_6
Caption: Standard deviations for genes per stage in each cluster are summarized in Supplementary Table **S20**
Genes (63): PNLIPRP3, MYDGF, TSR3, SAP30, CCDC85B, KBTBD8, VIM, MAD2L1BP, LAMTOR4, MGAT2, POLR2E, EPAS1, TIPARP, PRDX6, TSC22D1, PSENEN, ERBB3, HSP90B1, ANXA1, HIF1A, MRPL50, GSPT1, LCE1E, SLC6A8, ERRFI1, YBX1, TMEM205, NANS, CDK5RAP3, UBE2M, SF3B4, TAF11, RLIG1, ROMO1, DUSP5, MRPL32, AKIRIN2, ATP8B2, LYRM1, TMOD3, UPP1, CYB5D2, PSMD10, MRPL36, COX6B1, AUP1, SET, IL1A, KRT18, ADISSP, ZNF281, TCEAL4, KLK9, PTMS, PSME2, ORMDL3, CCDC71L, MRPS34, GRWD1, SLC20A2, TOMM6, IL20, KPNA2
